Paper: PMC7851385
Source: Rummagene, which extracts columns of genes from supplementary tables. Genes are given as human symbols even where the study used another organism, and not in the table's order.

Column: 41398_2021_Article_1211.nxml--Gene_transcript
Genes (10): CACNA1A, KCNQ5, BRPF1, SCN1B, MEIS2, RYR2, SYN1, SHANK3, SCN8A, MECP2

Column: 41398_2021_1211_MOESM1_ESM.xlsx-Table_S4-Supplementary_Table_S4_45_disease-associated_loci_examined_for_the_presence_of_long_tandem_repeats
Caption: routine CMA. This study thus expands on previous WGS studies of schizophrenia (Supplementary Table **S1**)  Supplementary tables
Genes (41): CACNA1A, AR, RAPGEF2, COMP, ATXN3, C9orf72, TBP, EIF4A3, ATXN2, ZIC2, ATN1, FOXL2, SOX3, JPH3, PPP2R2B, TCF4, CSTB, PABPN1, RUNX2, FXN, ATXN10, ATXN1, ATXN7, TNRC6A, ARX, CBL, CDC42BPG, AFF2, HOXA13, XYLT1, SAMD12, HOXD13, DAB1, FMR1, NOP56, PHOX2B, LRP12, GLS, RFC1, DIP2B, HTT

Column: 41398_2021_1211_MOESM1_ESM.xlsx-Table_S9-Unnamed_1
Caption: routine CMA. This study thus expands on previous WGS studies of schizophrenia (Supplementary Table **S1**)  Supplementary tables
Genes (10): HERC1, TRIO, CUL1, SP4, RB1CC1, SETD1A, GRIA3, GRIN2A, XPO7, CACNA1G
